Paper: PMC8748675 (part 1 of 2)
Gene lists read by software from the paper's tables and supplementary files (Rummagene). Names were converted to human gene symbols, whatever the organism studied; row order is not kept.

Column: 41467_2021_27322_MOESM8_ESM.xlsx-CD4-CD4; 41467_2021_27322_MOESM8_ESM.xlsx-CD8-CD8
Caption: cells, CD4 T-cells, and stromal cells (P < 10e-20, multiset intersection exact test52) (Fig. **7**)  Supplementary Dataset 7
Genes (43): HLA-E TGFB2 IFNGR1 HLA-DPA1 PDCD1 CXCR4 TGFBR2 CD274 PRF1 IFNGR2 HAVCR2 HLA-B STAT1 TGFBR1 GZMA TIGIT HLA-DRB1 HLA-F ENTPD1 HLA-A ICAM1 GZMB GZMK CST7 NKG7 IFNG BTLA CD44 HLA-DRB5 MT2A HLA-DPB1 B2M GBP5 HLA-DRA HLA-C ITGA4 TGFB1 TNFSF10 CTLA4 GBP2 HLA-G GBP4 LAG3

Column: 41467_2021_27322_MOESM8_ESM.xlsx-CD4_subtype_markers-Markers
Caption: cells, CD4 T-cells, and stromal cells (P < 10e-20, multiset intersection exact test52) (Fig. **7**)  Supplementary Dataset 7
Genes (17): CXCL13 IL17A IL2RA CD69 PRF1 FOXP3 TNFRSF4 MKI67 HSPA1A TIGIT IFNG GZMK GZMB GZMA TOX STMN1 CCR7

Column: 41467_2021_27322_MOESM8_ESM.xlsx-Top50_Tcell_markers-gene
Caption: cells, CD4 T-cells, and stromal cells (P < 10e-20, multiset intersection exact test52) (Fig. **7**)  Supplementary Dataset 7
Genes (350): CCNG2 JUNB TNF CD4 SPON2 ADAM28 FBXO34 CD69 HSPD1 RASGEF1B CST7 LPCAT1 ABCB1 AUTS2 PELI1 GNPTAB KLRB1 SESN3 PMAIP1 TRPS1 SPRY1 VPS37B IRF4 ITGAM C1orf21 NKG7 AGPAT5 MSC CHD7 LDHB ZFAND2A BIRC3 GZMK AHSA1 CA2 BCL2L11 PIK3AP1 RAB29 HSPE1 TSC22D2 FCER1G LAT2 CRTAM LDLRAD4 LRRC8D ANKRD28 CCR7 IFNG THEMIS RMND5A MXD1 SLA ATF3 CYLD MATK GNLY CD160 HSPA1A GSPT1 GLUL NR4A1 EGR2 MYBL1 MT1E PAG1 GADD45B TNFRSF18 TCF7 PPP1R15A CD28 ZNF683 ENTPD1 CD101 RBPJ TNFRSF4 DGKA NELL2 DPP4 IFI44 ERN1 KLRD1 INPP4B TESPA1 TOPORS TBC1D4 MAN1A1 XCL2 IGF1R DDX3X TMEM123 ETV3 ZC3H7A METRNL FCRL6 GFOD1 RIPOR2 TPM4 IL17A XCL1 NCAM1 NR4A3 CCL3 IL6R PHACTR2 TNFSF14 EFHD2 IFNGR1 MASTL CTSB DNAJB1 CENPF NCR3 TYROBP DNAJA4 SH3TC1 CD81 TIGIT SAT1 CD27 LPGAT1 SYK HIPK2 TXNIP JUN MAFF GNA15 LAYN PLCG2 GEM SYNE1 FGFBP2 CLDND1 CYB561 MTRFR RGS16 CCR5 NR4A2 PKM LIMA1 ENC1 FOXP3 MCUB MCAM CSF1 FAM184A MAGEH1 SPOCK2 PLEKHG3 FKBP5 GZMB S1PR5 VDR YBX3 TTN GRAP2 CCDC69 STAM THBS1 TNFRSF9 IKZF2 APOBEC3G SATB1 CD8B PDE3B TNFSF13B IL2RB HSPA6 SLFN13 IRF8 PLEK IGFBP3 CD247 CCR8 FLNA LTB PLIN2 IER2 CYSLTR2 IL2RA JMY LEF1 ADAM12 SLAMF1 CACYBP KLF3 MAP3K8 GADD45G PPARG ICA1 PNP RNF168 CCL20 NTRK2 CHN1 ACSL4 AHR DUSP1 GZMH KRT86 SCRN1 PHLDA1 SLC2A3 B3GALT2 SH3BP5 MAST4 SLAMF7 FURIN UBB KLRF1 PTPN13 CCL4 PMCH ARHGAP26 TMIGD2 GNG2 ANKRD37 SORL1 DNAJA1 PRF1 HMGB2 CXCR6 ZBTB10 EGR3 CITED2 APOL3 REL FAM177A1 KIT ITGB2 IFI44L KPNA2 BAG3 CTSW GPR183 DOK2 MRPL18 ARHGAP9 INPP5F HSPB1 KDM4B HOPX DNAJB4 GABARAPL1 FCGR3A PRSS23 FOSL2 FOS PHYKPL CGAS ARID5B PLEKHA2 FASLG EPAS1 PTPN12 GZMA LTK ITGB1 NAB1 MKI67 FNBP1 ZEB2 BATF B3GNT7 HIVEP2 BCAS2 ZFP36L1 ITGA6 TBCD AQP3 TIAM2 KLRG1 MT2A CTSH IL7R CARD16 BPGM RTKN2 KLF2 CX3CR1 FGR ITM2C TRIB1 PTGER4 MAF ANXA1 USP36 LAPTM4B AOAH CXCL13 RGS2 CD8A TCIRG1 NAMPT TIAM1 PIK3R1 UBC CCL5 CD40LG LITAF SOD1 SLCO4C1 SELL HSPA1B EOMES PRR5 SLC4A10 VCL CEBPD DUSP4 ARL5B NEU1 HSPA8 NRIP1 SERPINH1 RORA EGR1 ZFP36L2 CTLA4 PLAC8 TUBA1A HSP90AA1 HSP90AB1 TGFBR3 PPP1R10 TNFRSF25 CREM CCR4 CHORDC1 IL1R1 NR1D2 TP53INP1 NR3C1 ADGRG1 FKBP4 MYO7A HSPA4 IER5 ITGA1 DEDD2 HSPH1 P2RY8 FOSB MYADM ID2 ADAM19 RHOB GBP2 GBP5 IRS2 F5

Column: 41467_2021_27322_MOESM8_ESM.xlsx-CD4_DEG-gene
Caption: cells, CD4 T-cells, and stromal cells (P < 10e-20, multiset intersection exact test52) (Fig. **7**)  Supplementary Dataset 7
Genes (67): NR4A1 HLA-DRA GBP5 TMIGD2 METRNL CREM FNBP1 SPOCK2 KLF6 FURIN TOPORS IRF4 TRPS1 TXNIP TSC22D2 TNFRSF1B BRD2 ARHGAP18 DDX3X TSC22D3 HSPA1B ZEB2 MYO7A UBB GADD45B NR4A2 GZMA HLA-DPB1 HLA-DQA1 KLRB1 PPP1R15A MAF DUSP4 TP53INP1 ZFP36 PPP1R10 GSPT1 HLA-DRB1 CXCR6 USP36 SH3TC1 RORA DUSP1 NAA50 LIMA1 PLIN2 ITGA6 CD69 RBPJ ADAM12 TNF CENPF THBS1 FOSB PCF11 TUBA1A AHNAK GNA15 EGR1 CTLA4 JUN FOS IL17A HLA-DPA1 CTSH ANXA1 ITGAE

Column: 41467_2021_27322_MOESM7_ESM.xlsx-BE-gene
Caption: and normal samples, no significant expression differences were detected for these DEGs (Supplementary Data **6**)  Supplementary Dataset 6
Genes (98): LTF TACSTD2 SCUBE2 CD55 KRT7 KRT13 FGFR3 RHCG SERPINF1 NAA35 DKK3 ODC1 SMAD5 EZR SLC14A1 GPT2 ANKH EPHA2 SFRP1 LMNA CTSD LYPD3 TBX3 FAT1 MYC EMP1 LTBP2 ITGAV ANXA1 CPE GPX3 PDIA4 ITPKC CRYM GLUL PPL IFITM3 MSLN TGM2 PRSS23 ABCC4 NOLC1 SOD2 CYP4F8 GADD45A CDKN1A KRT14 MUC4 FOSL1 CEBPD TM4SF1 ACTG1 FLRT3 COL17A1 LY6D KDELR2 SELENOP SCGB1A1 TIMP3 SFN KRT17 KRT19 AZGP1 PLP2 TNC ATF3 AP2B1 C1R TGFBR3 PRKDC RAPGEFL1 WNT5B ELAPOR1 CRABP2 TXNIP CCL2 TRIO IGFBP3 CREB3L1 NFKBIA IGFBP7 VCAN NNMT OLFM4 NECTIN4 GATA2 GPNMB GABRP ZNF750 PLAT TPM4 APP TGFB3 PDPN NDRG4 SLC4A4 CLDN4 KLF6

Column: 41467_2021_27322_MOESM7_ESM.xlsx-Club-gene
Caption: and normal samples, no significant expression differences were detected for these DEGs (Supplementary Data **6**)  Supplementary Dataset 6
Genes (100): HSPA1A HLA-F HLA-DRB5 NRARP FHL2 TSPAN1 MCL1 PRKCI CTDSPL CP GSDMD KLK3 ATRX SSNA1 DIAPH1 HLA-DRA ST6GAL1 GOLM1 TRAK1 PKM HLA-DQB1 KLK2 RARRES1 TGM2 ITGA2 MME HLA-DPB1 LITAF KRT13 B2M MET SGK1 PRKDC LYRM2 BCAS2 DUSP6 KIF3B WARS1 CPEB4 PYGB CD74 KRT80 CLK1 OLFM4 FLNB BHLHE41 FBP1 STAC2 HSPA1B HSPB1 PTPA ARID5B ADGRF1 BPIFB1 HLA-DQA1 PRSS23 PDK4 SLC15A2 HLA-A FKBP5 HLA-DRB1 RSRC2 CXCL1 SAT1 ITGB5 ATP2B1 LDLR HLA-DPA1 CALM1 LTF PTBP3 DEAF1 SYTL2 TINAGL1 TMEM45B NR4A1 SAA2 SLITRK6 HLA-C ANKRD1 TNFRSF21 CRABP2 COL9A2 ZFP36 ENTPD5 DNAJB1 SERPINB3 RNF103 JUN SCUBE2 ATF3 CLDN4 TRIB1 AGR2 BOK CRYAB TSC22D3 CXCL10 CD63 SLC38A1

Column: 41467_2021_27322_MOESM7_ESM.xlsx-LE-gene
Caption: and normal samples, no significant expression differences were detected for these DEGs (Supplementary Data **6**)  Supplementary Dataset 6
Genes (94): GDF15 EPAS1 ENDOD1 GBP2 TRPM4 RPL13 HPN CXCL2 NCOA7 SCUBE2 SERF2 HDLBP FOS TNFAIP2 BTG2 ATF3 AOC1 P3H2 IGFBP5 PRUNE2 RPL3 COXFA4L3 HLA-DRA HLA-B CNBP CYP27A1 GALNT18 CYB561A3 CD38 MGP HLA-A SAA1 GOLGA4 RUNX1 ZFP36 ATP1A1 PI15 TBX3 CLDN4 CP TF TGM2 SLC22A3 SFTPA2 MDK ORM2 ASRGL1 HSP90AA1 RASD1 FBXO32 APOL4 RPL11 GOLM1 TRPM8 TSC22D1 PIGR XBP1 GLO1 NFKBIA MYBPC1 CFTR SLC26A4 SLC5A1 VEGFA PGC CD151 TPT1 MGST1 ANKRD37 HBB ORM1 C3 SAA2 HSD17B6 IFI6 SOD2 FOLH1 B2M ERAP2 TMEFF2 SLC12A2 DUSP1 MT1F NDRG1 NPY ANXA2 CYP1B1 SOX9 OR51E2 PSCA ABCC4 FSTL1 HLA-C RARRES1

Column: 41467_2021_27322_MOESM3_ESM.xlsx-Normal_Signature-BE
Caption: epithelial cells associated with prostate cancer, we performed a graph-based clustering analysis and identified **2**  Supplementary Dataset 2
Genes (19): F3 KRT15 CAV2 CAV1 STK17A KRT5 CLU KRT14 EDN1 HBEGF DST KRT17 PHLDA1 HSPA14 RGCC FHL2 ZFP36L2 S100A2 DEFB1

Column: 41467_2021_27322_MOESM3_ESM.xlsx-Normal_Signature-Club
Caption: epithelial cells associated with prostate cancer, we performed a graph-based clustering analysis and identified **2**  Supplementary Dataset 2
Genes (32): S100A6 TMEM165 PIGR SRD5A3 TSPAN3 BIK TMEM45B CXCL6 CEACAM6 LCN2 WFDC2 FCF1 PI3 CYP3A5 SLPI SCGB3A1 RHOV VSIG2 FOXO3 MMP7 CYP1B1 CEACAM5 PPDPF CP SCCPDH REEP3 CRABP2 FTH1 FAM3D GLUL SAA1 PDZK1IP1

Column: 41467_2021_27322_MOESM3_ESM.xlsx-Normal_Signature-Hillock
Caption: epithelial cells associated with prostate cancer, we performed a graph-based clustering analysis and identified **2**  Supplementary Dataset 2
Genes (29): CDKN2B EMP1 KRT13 CLDN4 TMPRSS4 SNCG TRIM3 IGFBP3 SDCBP2 PIM1 SERPINB1 SDC1 HEBP2 AKR1C2 DDIT4 PPARG LYPD3 OAS1 IL1RN MUC3A AQP3 BBLN CCL20 DHRS9 CSTB APOBEC2 CLCA4 CLDN7 DAPP1

Column: 41467_2021_27322_MOESM3_ESM.xlsx-Normal_Signature-LE
Caption: epithelial cells associated with prostate cancer, we performed a graph-based clustering analysis and identified **2**  Supplementary Dataset 2
Genes (53): ST6GAL1 KLK2 TMC5 MSMB PMEPA1 INSIG1 SERF2 KLK3 SLC39A6 STEAP2 TSPAN8 SSR4 MPC2 KLK11 GDE1 RDH11 MT1G FDPS ACP3 MT1F FXYD3 RPS27L EFNA1 IL6ST DHRS7 SPDEF UQCRQ GOLM1 JUN IDH2 ABHD2 SORD NAMPT SMIM14 SOCS2 LMO7 CIB1 HMGCS1 DBI CDC42EP4 KLK4 TMPRSS2 PPP3CA H2AJ SH3BP4 SLC44A3 NKX3-1 PLA2G2A RASEF ALDH1A3 ELOVL5 RAB27B SLC12A2

Column: 41467_2021_27322_MOESM3_ESM.xlsx-Normal_Signature-NE
Caption: epithelial cells associated with prostate cancer, we performed a graph-based clustering analysis and identified **2**  Supplementary Dataset 2
Genes (425): KRT2 SYT13 HLTF USH1C DTNA NOL4 KIF5B DAB1 P2RX6 CST1 GALR1 MYB RHBDD2 RIMBP2 HEPACAM2 PCLO CHN1 CNMD CHGB RPH3A KRT4 GSTA4 USP54 PRR36 KRTAP5-9 SOX5 TREM1 KSR2 TACC2 ASCL1 PHGR1 DDC GALR2 NELL2 THSD7A CIMIP2C JAKMIP1 ERCC4 NGF PLAC8 PPFIA2 SYT11 LYL1 OPRK1 MAPK12 RLN2 KAZN VPS33A ACVR1C HOXB2 RBFOX1 ISX FREM2 NPPA RGS11 SRRM4 BEX1 ZNF548 RET YPEL4 PRKACB SYT1 GPR55 BRINP3 GARIN5A GREB1 LIAT1 INSM1 FOCAD FAM131C C2orf72 SATB2 KCNJ6 PKIB TAAR1 NKAIN2 TUBA4A KCNG3 ZBTB18 SMIM24 PROX1 DR1 CACNA1H JAKMIP2 PCSK1 ZNF98 AMACR RIPPLY2 ATP6V0E2 TLCD3B KCNH6 PCDHGA3 CCDC110 IQSEC2 AOX1 ZSWIM5 GRIK4 POPDC3 ADARB2 TAT PCSK1N ZNF385B GUF1 TMEM176A PLXNC1 GABRR1 CXXC4 KCNAB1 PCDHB15 ERBB4 MN1 HTR3C LDLRAD4 MYEF2 SHISA8 PRELID3A ELAVL3 CBX7 KLHL25 SCGN WHRN CRY2 OR51E1 CACNA1A CRMP1 C5orf46 SLC18A1 SYP ZBP1 HES6 IFI6 AOC1 MS4A8 ANK2 CGA RAB3B CFTR DOP1A TNFSF14 RGL3 EFR3B NLRP1 TAMALIN DPEP2NB CBLB SCG2 TFF3 RIIAD1 PCSK2 ASPNAT SLC26A4 ATP6V1G1 C11orf16 SNCAIP POMK NRSN1 MAP9 KIF1A RETREG1 OVOL2 TIMP2 TEKT4 PGAM2 PSD ERC2 IZUMO4 DNAJC12 TIMM21 PEX5L C1orf210 PPM1H B3GAT1 DYNC1I1 C12orf56 SLC7A14 ZSWIM3 ELAVL4 LDLRAD1 MAGEE1 DPP4 SEC62 RGS4 HOXB3 RAB39B NPTX2 CEP15 FGF14 ZBTB37 XKR6 PIP4P2 SYN2 SORCS1 LY6D ANK1 HOXB8 WNT5A KISS1R VEGFB EPHB1 GDPD5 ABCC8 GPRIN1 PLEKHB1 ARAP1 MAP3K20 PRUNE2 MB ST18 RAB26 ERICH3 LOX UCN MAL NRL ICA1L MDP1 ASCL5 HCN2 SLC46A3 MAP7D2 SPX ACAD11 CCDC187 STMN2 SCN9A QPCT UCN3 PRR23C ABLIM3 RASA2 AP3B2 NR0B2 MFN1 TIRAP ITGAM B3GALT2 TMEM178A SLC29A4 TGM3 UCHL1 TTLL7 ARHGDIG NRXN1 KCNH3 PDE6A CCDC170 ARHGAP24 TMEM59L KDELR3 ABHD15 MAGED1 PNMA1 EPHA4 CCP110 RIMKLA CSDC2 LCORL SKAP1 HSF2 NLGN4X CDK5R2 SLITRK6 KCNJ12 ENO2 CA7 DHDH CNTNAP1 NICOL1 RGS7 PEG10 RNF182 DOK6 GUCA2B KLHL32 TMEM176B SLC35D3 APLP1 EAF2 ZNF585A MCF2L2 MAZ RECQL4 ELAPOR1 MAP1A POPDC2 HSH2D AIDA GRIN3A ARRDC3 MROH2A CA8 NRCAM SOX2 COL9A2 DPYSL3 RNF41 PLA2G2C ARSA SPAG5 C2CD4A QRFP ESPL1 SNAP25 ILDR1 C12orf71 SAP30L CADPS GPHRA SPOCK1 CEND1 PIPOX NEBL TOX MYO18A CFC1 DUSP26 OR51E2 BSN ZACN FOXA2 TMEM260 DEPP1 CAMK2N1 IL20RA PCDH17 ZNF446 CLGN FGL1 SMOC2 CALCA GOLGA7B GPR173 CXCR5 HOXB6 ADCY10 ST8SIA5 UNC5D DOCK11 ESPN NOS1AP KCNB2 SLC38A11 RSAD2 SALL2 KCNK12 KCNH2 ASGR2 NAA40 SCN3A CELF3 CIAO2A SYT5 WNK4 PKD2L1 SLC25A34 CHFR TRIM9 SYN3 PLPP6 ARHGEF33 TAGLN3 MRAP2 SLC36A1 LINGO2 NAAA RANBP3L LRP2BP MLLT11 QDPR LRRC24 GPER1 SRPK3 ZKSCAN3 ATG9B FIBCD1 KLK12 ABHD3 SYT4 TMEM61 DEUP1 MGARP DNASE1L3 TUBB2B EFCAB12 SLC35E2B GJA3 NRTN CRACDL SLC8A1 BEST3 C1QL1 INA NDST4 PTPN22 LCN15 FAM131B SYT14 CCDC154 MICAL1 TPH1 MBOAT2 ZNF571 PTPRN ADCY2 SYN1 SERPINA11 MORN5 HID1 PLEKHH1 SPINK14 SV2A MAOB NXPH3 ARHGEF9 GRP SEMA3D LRRN3 NELL1 EEIG1 PNMA8A SEPSECS SHISAL1 SCG3 CCDC181 TTLL10

Column: 41467_2021_27322_MOESM3_ESM.xlsx-Normal_Signature-Endothelial_cells
Caption: epithelial cells associated with prostate cancer, we performed a graph-based clustering analysis and identified **2**  Supplementary Dataset 2
Genes (92): F8 ADCY4 APOLD1 LDB2 VWF MMRN2 PDGFA MMRN1 HYAL2 TGM2 EFNA1 ESAM SLCO2A1 AFAP1L1 ID1 TNFAIP1 PTPRB RGS16 ERG TFPI HSPG2 CLDN5 TSPAN15 EGFL7 PLVAP PPM1F NOS3 ADAM15 DIPK2B RBP1 DYSF TEK SEMA3A F2RL3 PDE2A ITGB4 CCL14 RAI14 DOCK9 NPDC1 SMAD1 TSPAN18 RGL2 ARHGAP29 GFOD2 RAMP3 FABP4 ELK3 GNG11 ROBO4 THBD MYCT1 CAVIN2 FLT4 TGFBR2 FXYD6 KDR ADGRL4 GPR146 ECE1 CD34 PECAM1 COL4A1 PRCP ZNF521 CD9 LIMS3 ANGPT2 JUP LYVE1 ECSCR RASA4 IL3RA MALL MATN2 ADGRF5 S1PR1 PIEZO1 PKP4 CDH5 TM4SF18 NECTIN2 EMCN TSPAN7 SYT15 PODXL RHOJ HAPLN3 TIE1 APP RAMP2 PLA2G4C

Column: 41467_2021_27322_MOESM3_ESM.xlsx-Normal_Signature-Fibroblast
Caption: epithelial cells associated with prostate cancer, we performed a graph-based clustering analysis and identified **2**  Supplementary Dataset 2
Genes (109): SFRP1 UFM1 DCN COL6A1 PCOLCE DPT CXCL8 HERPUD1 SERPINE2 RHOBTB3 LIF BTG2 PCOLCE2 LTBP4 LUM SDC2 ANXA5 SFRP2 THBS1 SPOCK3 G0S2 IL32 SERPING1 IGF1 NBL1 GSTO1 RHOQ TFPI FST ARSG PLPP3 EFEMP1 CXCL1 PLIN2 SPON2 TIMP1 IL6 EMP3 PLAT CEBPB C1R GEM PDGFRA CTSK FGF7 ADM MPZL1 PTGDS PTGS2 MMP2 SNCA REEP5 GPM6B DKK3 CFH MFAP4 PRRX1 COL6A3 FBLN1 BNIP3L KCNK1 DNAJB9 CCDC80 FSTL1 OSBPL8 SLC39A14 CST3 THAP2 PID1 LPAR1 IER2 C7 CCND1 TWIST2 CLMP APOD TNFAIP6 PDPN PRELP HSPA5 FGF2 MGP GSN RARRES2 THBS2 IGFBP2 AEBP1 INHBA HSD11B1 CREB5 CFC1B AKAP12 RND3 FBLN2 GSTM3 CCK LAPTM4A C1S IL33 COL6A2 TNFRSF12A PTN TFPI2 UAP1 LGALS3BP LMO4 APOE FGFR1 MATN2

Column: 41467_2021_27322_MOESM3_ESM.xlsx-Normal_Signature-Smooth_muscle
Caption: epithelial cells associated with prostate cancer, we performed a graph-based clustering analysis and identified **2**  Supplementary Dataset 2
Genes (80): TPM1 CRISPLD2 RGS16 CPM TPM2 KLF9 SYNM ECRG4 RRAD RHOB GJA4 PTP4A2 NR4A1 CKB EFHD1 NOTCH3 FRZB APOLD1 LPP STEAP4 JUNB MFGE8 ID4 ADAMTS1 HSPB1 FOXC2 BGN ACTA2 EPS8 SYNPO2 CAVIN3 PLN ADAMTS4 GPX3 MYL6 CSRP1 CALD1 COXFA4 SH3BGRL ISYNA1 LMOD1 LGI4 CREM MAT2A PDLIM3 SMTN KCNE4 ZFHX3 KIAA0040 PDK4 SLC25A4 LBH DES FHL1 HES4 MYLK PCP4 RGS4 S100A4 MYH10 C11orf96 FLNA PPP1R14A ADRA2A RCAN2 MT1A NDUFS2 CCDC107 ACTG2 EPAS1 SORBS2 MTHFD2 ZNF331 TINAGL1 PDGFRB BCAM CNN1 DSTN FXYD1 TCEAL4

Column: 41467_2021_27322_MOESM3_ESM.xlsx-Normal_Signature-T-cells
Caption: epithelial cells associated with prostate cancer, we performed a graph-based clustering analysis and identified **2**  Supplementary Dataset 2
Genes (38): CD3D CD8A CD28 ITK LAT TIGIT STAT4 CD247 ZAP70 SLA2 TCF7 CD3G CCL5 CD3E SKAP1 IL2RB GZMK IL32 CBLB LCK PYHIN1 SH2D1A NKG7 SH2D2A CD7 CD2 PRF1 APOBEC3G TOX CST7 SIRPG SPOCK2 CD96 TC2N KLRK1 PRDM1 CD6 FYN

Column: 41467_2021_27322_MOESM3_ESM.xlsx-Normal_Signature-Myeloid_cells
Caption: epithelial cells associated with prostate cancer, we performed a graph-based clustering analysis and identified **2**  Supplementary Dataset 2
Genes (90): CD163 C1QB FCGR2A MNDA CCR1 ITGAM CLEC4A LILRA5 SPP1 FCER1G TLR2 HCK PLAUR MS4A7 GK LYZ ITGAX TYROBP SLCO2B1 SLAMF8 SIGLEC9 PLBD1 CSF3R IFI30 C1orf162 CSF1R BCL2A1 FPR3 PLIN2 C1QA PTAFR MS4A6A CD68 FTL GPX1 IGSF6 TNFSF13 NPL CD86 CXCL16 CD300E GLUL LILRB4 RNF144B LILRB2 FCGR3A SLC31A2 PILRA IL4I1 LST1 TYMP CPVL C3AR1 RASSF4 TBXAS1 NINJ1 LILRA6 SERPINA1 NCF2 FGR RAB20 NLRP3 S100A9 MS4A4A OLR1 F13A1 ACSL1 SLC11A1 SIRPB1 VSIG4 C1QC FCGR1A CLEC7A ADAP2 LIPA SIGLEC1 HK3 IL18 C5AR1 MSR1 FPR1 FGL2 SLC7A7 LRRC25 CSTA APOC1 CD14 MAFB AIF1 LILRA1

Column: 41467_2021_27322_MOESM3_ESM.xlsx-Normal_Signature-B-cells
Caption: epithelial cells associated with prostate cancer, we performed a graph-based clustering analysis and identified **2**  Supplementary Dataset 2
Genes (30): IRF8 CLEC17A STAP1 BCL11A FCRLA P2RX5 PAX5 NIBAN3 PLCG2 BLNK CD79A MS4A1 RALGPS2 HVCN1 HLA-DOB CD37 CCR6 TLR10 BANK1 CD22 AFF3 POU2F2 BLK POU2AF1 VPREB3 RUBCNL FCRL1 CD19 CD79B CXCR5

Column: 41467_2021_27322_MOESM3_ESM.xlsx-PCa_signature-BE
Caption: epithelial cells associated with prostate cancer, we performed a graph-based clustering analysis and identified **2**  Supplementary Dataset 2
Genes (68): KRT13 SEMG1 TRIM29 SGK1 IER3 PIK3R1 TP63 DSC3 PBX1 SERPINF1 FOSB KRT15 FLRT3 FHL2 CLU DDIT4 GLUL KRT19 ITGB8 EGFR LTBP2 PTPN14 SFRP1 ITGB4 GSTP1 SCUBE2 THSD4 COL7A1 BTG2 CLDN1 ZFP36L1 GADD45A GJA1 EGR1 PALLD TNS1 PDLIM1 MPZL2 DKK3 IRX3 DST KRT5 LAMB3 SYNE2 IGFBP3 ASPH CTSB MEIS2 KRT14 SDC1 TNS4 FGFR2 HSPB1 ZFAND5 NTN4 TXNIP PCDH7 CCN1 COL17A1 ETS2 PDK4 RND3 SLC14A1 KRT7 TFCP2L1 OLFM4 F3 TIMP3

Column: 41467_2021_27322_MOESM3_ESM.xlsx-PCa_signature-Club
Caption: epithelial cells associated with prostate cancer, we performed a graph-based clustering analysis and identified **2**  Supplementary Dataset 2
Genes (44): GABRP TGM2 S100A6 SCGB1A1 S100P ROBO1 CRABP2 LCN2 C3 ASS1 MET MMP7 PIGR KRT19 CLDN4 KRT4 LXN LTF SLPI HLA-DRB1 HLA-DRA PSCA BIRC3 GPRC5A CEACAM6 RARRES1 SCUBE2 CD74 TNFAIP2 CP OLFM4 TM4SF1 NCOA7 ELF3 KRT7 CXCL1 ATP1B1 WFDC2 ANXA2 IGFBP3 ZFP36L1 MGP KLF5 SLC40A1

Column: 41467_2021_27322_MOESM3_ESM.xlsx-PCa_signature-LE
Caption: epithelial cells associated with prostate cancer, we performed a graph-based clustering analysis and identified **2**  Supplementary Dataset 2
Genes (50): TIMP1 RCAN3 ARG2 LTF GCNT2 LIFR PTN KL ANPEP PMEPA1 SEC11C CPE ALOX15B DBI PARM1 SLC39A10 MME RDH11 LSAMP STEAP2 FADS2 NEFH ANTXR2 CD38 TMEM14C SLC30A4 ZNF827 PAK1IP1 ORM1 CPM MSMB B2M VEGFA IGFBP5 SCD AZGP1 DHRS7 NKX3-1 PEBP4 ACP3 TMPRSS2 KLK3 SLC45A3 TGFB3 SLC2A12 EBP KLK2 NIPAL3 ORM2 DPP4

Column: 41467_2021_27322_MOESM3_ESM.xlsx-PCa_signature-ERGpos_Tumor
Caption: epithelial cells associated with prostate cancer, we performed a graph-based clustering analysis and identified **2**  Supplementary Dataset 2
Genes (49): ICAM1 HLA-DMB CRISP3 STEAP4 NPY HSPA6 FOLH1 AGR2 SPOCK1 JAG1 PLA2G2A KHDRBS3 CLDN3 SLC25A6 REXO2 PDE3B EEF2 SH3RF1 ARL5B KCNC2 SPON2 F5 PPP1R15A LRRN1 HSPA1B CACNA1D COL9A2 PLA2G7 KCNN2 PDLIM5 RPL7A RAP1GAP PTPRT MARCKSL1 TRIB1 TRPM4 ERG GOLM1 FNIP2 ZNF217 OR51E2 MYO6 TDRD1 NRP1 KLF2 LDLR NFKBIA EPCAM RPL13A

Column: 41467_2021_27322_MOESM3_ESM.xlsx-PCa_signature-ERGneg_Tumor
Caption: epithelial cells associated with prostate cancer, we performed a graph-based clustering analysis and identified **2**  Supplementary Dataset 2
Genes (38): SLC2A3 TFF3 VWF GOLM1 MON1B CXCR4 CHGA MIPEP IL1B DMXL1 ALDH1A3 HSD17B6 HBB SMS MYH11 SRGN FAM3B CYP1B1 RGS1 SLC4A4 A2M GLYATL1 CCL4 HLA-DPA1 TRPM8 NCAPD3 MCCC2 SPARCL1 CCL5 CD69 TGM4 CAMKK2 HMGCS2 LCP1 MYBPC1 PDLIM5 SPON2 VIM

Column: 41467_2021_27322_MOESM3_ESM.xlsx-PCa_signature-Endothelial
Caption: epithelial cells associated with prostate cancer, we performed a graph-based clustering analysis and identified **2**  Supplementary Dataset 2
Genes (184): FAM107A ARHGAP31 SELE SOCS3 LIFR MGP PLVAP TIE1 LDB2 MMRN2 CLDN5 GIMAP5 IFI27 DEPP1 ZEB1 SASH1 IFI44L PKP4 EMP1 IGFBP7 MYH9 CAV1 CDH5 IFITM3 RAMP3 TXNIP SPTBN1 BMPR2 TEK MET SULF2 GBP4 VIM APOLD1 SOX17 CTNNAL1 NRP1 STC1 UACA THSD7A CAVIN2 PCDH17 TNFRSF10D THBD FAM171A1 SHE ABCG2 TIAM1 ITM2A CFI NR5A2 CACHD1 POSTN MRTFB ACKR1 SYNPO CRIP2 LEPR FZD4 NOSTRIN KLF2 MATN2 SPARC CALCRL SLCO2A1 STOM DOCK9 PDLIM1 INSR SPARCL1 LMO2 NES KDR PALMD GIMAP8 CD59 EFNB2 PLK2 ADCY4 HLA-E FLT1 ADAMTS1 ADGRL4 KCTD12 TSPAN7 ELK3 TGFBR3 TJP1 COL15A1 DLC1 EGFL7 PREX2 MEF2C VWF ESAM SPRY1 GASK1B F8 ENPP2 TIMP3 ARHGAP29 TACC1 COL4A2 ECSCR ABCB1 CNN3 NUAK1 TM4SF1 OLFM1 FGD5 KANK3 ITPRID2 PTPRB SELP PLAT GNG11 ITGA9 LRRC32 TMEM204 PODXL EPAS1 MMRN1 ENG EMCN APP IL6ST CYYR1 HSPG2 ROBO4 PLXND1 NNMT CLIC4 LMCD1 PTPRM RNASE1 SHROOM4 WWTR1 HYAL2 GIMAP7 TMTC1 CDKN1A GSN CAVIN1 ETS2 GPM6A CLEC14A ADGRF5 TM4SF18 ITGA6 TGFBR2 RAI14 TCF4 CD93 GIMAP4 JAM2 PLPP3 CD34 PDE2A IL33 PTPRG PRSS23 S1PR1 HEG1 ACVRL1 A2M IGFBP4 C1QTNF5 DIPK2B ENTPD1 SH3BP5 ITIH5 CCN2 TUBB6 SEC14L1 PRCP CLU NOTCH4 JCAD PIK3R3 EHD4 SWAP70 COL4A1 IFITM2 VAMP5

Column: 41467_2021_27322_MOESM3_ESM.xlsx-PCa_signature-Fibroblast
Caption: epithelial cells associated with prostate cancer, we performed a graph-based clustering analysis and identified **2**  Supplementary Dataset 2
Genes (186): FRMD6 CCDC80 TNC VSTM4 CFH SDC2 BGN IGFBP7 TUBA1A EMILIN1 C1S SSPN PMP22 SLIT2 ABCA8 KANK2 OSR2 SRD5A2 LTBP1 PCDH10 IGFBP4 COL1A2 S1PR3 PCDH18 MAP1B MRC2 SPOCK3 PRKCA PAGE4 RARRES2 SPARC FBN1 FGFR1 SERPINE1 SERPING1 DPT CHRDL1 PDE5A FXYD6 ADAMTS1 PCOLCE OLFML3 GSN COL18A1 ALDH1A2 PALLD PDGFRA CRISPLD2 OGN PDGFRB AKAP12 DKK3 COL12A1 CYBRD1 RNF150 LTBP4 MXRA8 CNTN1 CCN1 LAMA4 DIO2 LUM BOC ZEB1 PLEKHA5 LHFPL6 COL6A3 LRP1 MKX SPTBN1 FLRT2 CXCL14 COL5A1 PENK LTBP2 VIM SETBP1 VCAN CGNL1 EDNRA EFEMP1 FBLN5 PGR NEGR1 MFAP4 IGF1 MFGE8 APOD SFRP4 COL3A1 NFIA SPON1 CALD1 DDR2 COL1A1 SCARA5 NID2 GPC6 SFRP2 RORB DPYSL3 COL5A2 PRELP PODN GAS6 PAM CXCL12 SCN7A TIMP1 COL6A1 MOXD1 HTRA1 PTN MEIS1 GPM6B SFRP1 A2M CTSK TCF21 SULF1 SYNE1 PLTP DCN MXRA5 NR2F2 COL4A1 LPAR1 ALDH1A1 COL16A1 PAMR1 NID1 GFRA1 COL15A1 IGF2 SMOC1 EPHA7 FN1 MATN2 ADH1B TCF4 CPED1 TIMP2 ISLR PTGDS PCDH9 LAMB2 APCDD1 C1R ANTXR1 ADGRA2 MGP CDH11 TIMP3 ECM2 FSTL1 COL6A2 SERPINF1 NR2F1 SEMA5A IGFBP6 COL4A2 PTGIS FBLN2 CFD CCN2 LAMA2 LGALS1 COL8A1 PRRX1 PHLDB1 ADD3 AEBP1 C7 IGFBP5 LAMB1 MMP2 SPARCL1 PCOLCE2 ZCCHC24 EPHA3 FBLN1 CYP1B1 BMP4 ESR1 PLPP3 COL14A1
